Source: Rummagene, which extracts columns of genes from supplementary tables. Genes are given as human symbols even where the study used another organism, and not in the table's order.

Genes (9): CAT, GCA, GGT1, TAT, SERPINA1, FLVCR2, PCYT1A, AGT, ATM
Column: MSB-14-e8009-s001.docx-2-Down-regulated_proteins_at_TP_40_46
Caption: of modified ribonucleosides in tRNA from P. falciparum. As outlined in the workflow in **Appendix Fig S1A**  Appendix  Click here for additional data file

Paper: PMC6171970
